Paper: PMC12823428 (part 2 of 3)
Source: Rummagene, which extracts columns of genes from supplementary tables. Genes are given as human symbols even where the study used another organism, and not in the table's order.

Column: 43587_2025_1018_MOESM3_ESM.xlsx-ST14-Supplementary_Table_14_Colocalisation_results_of_plasma_proteins_and_delirium
Genes (65): ADA2, ADGRE1, APOA1, APOA2, APOE, APOF, ARSA, BPIFB2, BRK1, C1orf56, C4BPB, C9, CALB1, CD163, CD34, CD99L2, CEND1, CES1, COQ7, CPQ, CREG1, CSNK2A1, CTSF, CTSO, CTSZ, DBH, EGFR, ERN1, FLT3LG, GALNT7, GFAP, GGH, GLB1, HMOX2, IDUA, IL18R1, IL32, KIT, LTBP3, MAN1A2, MAN2B2, MDGA1, MGLL, MRC1, MSR1, MYOC, NAAA, NOTCH2, PALM, PCBD1, PKD1, PLA2G7, RP2, SERPIND1, SMPD1, SMPDL3A, SNAP25, SPARCL1, SYT1, TCTN3, TNFSF10, TPSAB1, VASN, VNN1, VWA1

Column: 43587_2025_1018_MOESM4_ESM.xlsx-supdata_table1-Unnamed_0
Genes (11): ADAM8, APOE, CCL25, DPP10, DSC2, GGH, LAYN, NT5C1A, PILRA, PON3, PVR

Column: 43587_2025_1018_MOESM5_ESM.csv--protein
Genes (2446): A1BG, AAMDC, AARSD1, ABCA2, ABHD14B, ABL1, ABO, ACAA1, ACADM, ACADSB, ACAN, ACE, ACE2, ACHE, ACOT13, ACOX1, ACP1, ACP5, ACP6, ACRBP, ACRV1, ACSL1, ACTA2, ACTN2, ACVRL1, ACY1, ACY3, ACYP1, ADA, ADA2, ADAM12, ADAM15, ADAM22, ADAM23, ADAM8, ADAM9, ADAMTS13, ADAMTS15, ADAMTS16, ADAMTS4, ADAMTS8, ADAMTSL2, ADAMTSL4, ADAMTSL5, ADD1, ADGRB3, ADGRD1, ADGRE1, ADGRE2, ADGRE5, ADGRF5, ADGRG1, ADGRG2, ADGRV1, ADH1B, ADH4, ADIPOQ, ADM, ADRA2A, AFAP1, AFM, AFP, AGER, AGR2, AGR3, AGRN, AGRP, AGT, AGXT, AHCY, AHNAK, AHNAK2, AHSA1, AHSG, AHSP, AIDA, AIF1, AIF1L, AIFM1, AK2, AKAP12, AKR1B1, AKR7L, AKT1S1, AKT2, AKT3, ALCAM, ALDH1A1, ALDH2, ALDH3A1, ALDH5A1, ALPI, ALPP, AMBN, AMBP, AMIGO2, AMN, AMOT, AMOTL2, AMPD3, AMY2A, AMY2B, ANG, ANGPT1, ANGPT2, ANGPTL1, ANGPTL2, ANGPTL3, ANGPTL4, ANGPTL7, ANK2, ANKMY2, ANPEP, ANXA1, ANXA10, ANXA11, ANXA2, ANXA3, ANXA4, ANXA5, AOC1, AOC3, AP1G2, AP2B1, AP3B1, AP3S2, APBB1IP, APCS, APEX1, APLP1, APOA1, APOA2, APOA4, APOBR, APOC1, APOD, APOE, APOF, APOH, APOL1, APOM, APP, APPL2, APRT, ARB2A, AREG, ARF6, ARFIP1, ARG1, ARG2, ARHGAP1, ARHGAP25, ARHGAP30, ARHGAP45, ARHGAP5, ARHGEF1, ARHGEF10, ARHGEF5, ARL13B, ARL2BP, ARNT, ARSA, ARSB, ART3, ART5, ARTN, ASAH1, ASAH2, ASGR1, ASGR2, ASPN, ASPSCR1, ASRGL1, ASS1, ATF2, ATG16L1, ATG4A, ATOX1, ATP2B4, ATP5IF1, ATP6V1D, ATP6V1F, ATP6V1G1, ATP6V1G2, ATRAID, ATRN, ATXN10, ATXN2L, ATXN3, AXIN1, AXL, AZI2, AZU1, B2M, B3GNT7, B4GALT1, B4GAT1, BACC1, BACH1, BAG3, BAG4, BAIAP2, BAMBI, BANK1, BAX, BCAM, BCAN, BCAT1, BCHE, BCL2, BCL2L1, BCL2L11, BCL2L15, BCL7B, BCR, BDNF, BECN1, BGLAP, BGN, BID, BIN2, BIRC2, BLMH, BLNK, BLOC1S3, BLVRB, BMP10, BMP4, BMP6, BMPER, BNIP2, BNIP3L, BOC, BOLA1, BPIFA2, BPIFB1, BPIFB2, BRAP, BRDT, BRK1, BRSK2, BSG, BST1, BST2, BTC, BTD, BTN1A1, BTN2A1, BTN3A2, C19orf12, C1QA, C1QL2, C1QTNF1, C1QTNF5, C1QTNF6, C1QTNF9, C1R, C1RL, C1S, C1orf116, C1orf56, C2, C2CD2L, C2orf69, C3, C4BPB, C5, C6orf58, C7, C8B, C9, C9orf40, CA1, CA11, CA12, CA13, CA14, CA2, CA3, CA4, CA5A, CA6, CA7, CA9, CABP2, CACNB1, CACNB3, CACYBP, CALB1, CALB2, CALCA, CALCB, CALCOCO1, CALCOCO2, CAMKK1, CAMSAP1, CANT1, CAPG, CAPN3, CAPS, CARHSP1, CASC3, CASP1, CASP10, CASP2, CASP3, CASP4, CASP7, CASP8, CASP9, CAT, CBLIF, CBLN4, CBS, CC2D1A, CCDC134, CCDC50, CCDC80, CCER2, CCL11, CCL13, CCL14, CCL15, CCL16, CCL17, CCL18, CCL19, CCL2, CCL20, CCL21, CCL22, CCL23, CCL24, CCL25, CCL26, CCL27, CCL28, CCL3, CCL4, CCL5, CCL7, CCL8, CCN1, CCN2, CCN3, CCN4, CCN5, CCNE1, CCS, CCT5, CD101, CD109, CD14, CD160, CD163, CD164, CD164L2, CD177, CD1C, CD2, CD200, CD200R1, CD207, CD209, CD22, CD226, CD244, CD248, CD27, CD274, CD276, CD28, CD2AP, CD300A, CD300C, CD300E, CD300LF, CD300LG, CD302, CD33, CD34, CD36, CD38, CD4, CD40, CD40LG, CD46, CD48, CD5, CD55, CD58, CD59, CD5L, CD6, CD63, CD69, CD7, CD70, CD72, CD74, CD79B, CD80, CD82, CD83, CD84, CD86, CD8A, CD93, CD99, CD99L2, CDA, CDC26, CDC27, CDC37, CDC42BPB, CDCP1, CDH1, CDH15, CDH17, CDH2, CDH23, CDH3, CDH5, CDH6, CDHR1, CDHR2, CDHR5, CDK1, CDK5RAP3, CDKN1A, CDKN2D, CDNF, CDON, CDSN, CEACAM1, CEACAM16, CEACAM19, CEACAM20, CEACAM21, CEACAM3, CEACAM5, CEACAM6, CEACAM8, CEBPA, CEBPB, CELA2A, CELA3A, CELSR2, CEMIP2, CEND1, CENPF, CEP112, CEP152, CEP170, CEP20, CEP290, CEP43, CEP85, CERT1, CES1, CES2, CES3, CETN2, CETN3, CFB, CFC1, CFD, CFH, CFHR2, CFHR4, CFHR5, CFI, CFP, CGA, CGREF1, CHAC2, CHAD, CHCHD10, CHCHD6, CHGA, CHGB, CHI3L1, CHIT1, CHL1, CHLSN, CHM, CHMP1A, CHMP6, CHRDL1, CHRDL2, CIAPIN1, CILP, CIRBP, CIT, CKAP4, CKB, CLASP1, CLC, CLEC10A, CLEC11A, CLEC12A, CLEC14A, CLEC1A, CLEC1B, CLEC2L, CLEC3B, CLEC4A, CLEC4C, CLEC4D, CLEC4G, CLEC4M, CLEC5A, CLEC6A, CLEC7A, CLGN, CLIC5, CLIP2, CLMP, CLPP, CLPS, CLSPN, CLSTN1, CLSTN2, CLSTN3, CLTA, CLU, CLUL1, CMC1, CMIP, CNDP1, CNP, CNPY2, CNPY4, CNST, CNTN1, CNTN2, CNTN3, CNTN4, CNTN5, CNTNAP2, CNTNAP4, COCH, COL15A1, COL18A1, COL1A1, COL24A1, COL28A1, COL2A1, COL3A1, COL4A1, COL5A1, COL6A3, COL9A1, COLEC12, COMMD1, COMMD9, COMP, COMT, COQ7, CORO1A, COX5B, COX6B1, CPA1, CPA2, CPA4, CPB1, CPB2, CPE, CPM, CPOX, CPPED1, CPQ, CPVL, CPXM1, CPXM2, CR1, CR2, CRACR2A, CRADD, CREG1, CRELD1, CRELD2, CRH, CRHBP, CRIM1, CRIP2, CRIPTO, CRISP2, CRISP3, CRKL, CRLF1, CRNN, CRTAC1, CRTAM, CRTAP, CRYBB1, CRYBB2, CRYGD, CRYM, CRYZL1, CSDE1, CSF1, CSF1R, CSF2, CSF2RA, CSF2RB, CSF3, CSF3R, CSNK1D, CSNK2A1, CSPG4, CSRP3, CST1, CST3, CST5, CST6, CST7, CSTB, CTBS, CTF1, CTHRC1, CTRB1, CTRC, CTRL, CTSB, CTSC, CTSD, CTSE, CTSF, CTSH, CTSL, CTSO, CTSS, CTSV, CTSZ, CUZD1, CWC15, CX3CL1, CXADR, CXCL1, CXCL10, CXCL11, CXCL12, CXCL13, CXCL14, CXCL16, CXCL17, CXCL3, CXCL5, CXCL6, CXCL8, CXCL9, CYB5R2, CYTL1, DAAM1, DAB2, DAG1, DAND5, DAPK2, DAPP1, DARS1, DBH, DBI, DBN1, DBNL, DCBLD2, DCC, DCN, DCTD, DCTN1, DCTN2, DCTN6, DCTPP1, DCUN1D1, DCXR, DDAH1, DDC, DDHD2, DDI2, DDR1, DDT, DDX25, DECR1, DEFB116, DENR, DFFA, DGCR6, DHPS, DHRS4L2, DIABLO, DIPK2B, DKK1, DKK3, DKK4, DKKL1, DLG4, DLK1, DLL1, DLL4, DMP1, DNAJA2, DNAJA4, DNAJB1, DNAJB14, DNAJB2, DNAJB6, DNAJB8, DNAJC21, DNAJC6, DNAJC9, DNER, DNM1, DNM3, DNMBP, DNPEP, DNPH1, DOC2B, DOCK9, DOK1, DOK2, DPEP1, DPEP2, DPP10, DPP4, DPP6, DPP7, DPT, DPY30, DRAXIN, DRC8, DRG2, DSC2, DSCAM, DSG2, DSG3, DSG4, DTD1, DTX2, DTX3, DTYMK, DUSP29, DUSP3, DUT, DXO, DYNC1H1, DYNLT1, DYNLT3, EBAG9, ECE1, ECHDC3, ECHS1, ECI2, ECM1, EDA2R, EDAR, EDDM3B, EDIL3, EDN1, EDNRB, EEF1D, EFCAB14, EFEMP1, EFHD1, EFNA1, EFNA4, EFNB2, EGF, EGFL7, EGFLAM, EGFR, EGLN1, EHBP1, EHD3, EIF1AX, EIF2AK2, EIF2AK3, EIF2S2, EIF4B, EIF4E, EIF4G1, EIF4G3, EIF5, ELAC1, ELN, ELOA, ENAH, ENDOU, ENG, ENO1, ENO2, ENO3, ENOX2, ENPEP, ENPP2, ENPP5, ENPP6, ENPP7, ENSA, ENTPD2, ENTPD5, ENTPD6, ENTR1, EPCAM, EPHA1, EPHA2, EPHA4, EPHB4, EPHB6, EPHX2, EPO, EPPK1, EPS8L2, ERBB2, ERBB3, ERBB4, ERBIN, EREG, ERI1, ERMAP, ERN1, ERP29, ERP44, ESAM, ESM1, ESR1, ESYT2, EVI5, EVPL, EXOSC10, EXTL1, EZR, F10, F11, F11R, F12, F13B, F2, F2R, F3, F7, F9, FABP1, FABP2, FABP3, FABP4, FABP5, FABP6, FABP9, FADD, FAM13A, FAM171A2, FAM171B, FAM20A, FAM3B, FAM3C, FAM3D, FAP, FARSA, FAS, FASLG, FBLN2, FBN2, FBP1, FCAMR, FCAR, FCER1A, FCER2, FCGR2A, FCGR2B, FCGR3B, FCN1, FCN2, FCRL1, FCRL2, FCRL3, FCRL5, FCRL6, FCRLB, FDX1, FEN1, FES, FETUB, FGA, FGD3, FGF19, FGF2, FGF21, FGF23, FGF5, FGFBP1, FGFBP2, FGFBP3, FGFR2, FGFR4, FGL1, FGR, FH, FHIT, FIS1, FKBP14, FKBP1B, FKBP4, FKBP5, FKBP7, FKBPL, FLI1, FLRT2, FLT1, FLT3, FLT3LG, FLT4, FN1, FNDC1, FNTA, FOLH1, FOLR1, FOLR2, FOLR3, FOSB, FOXJ3, FOXO1, FOXO3, FRZB, FSHB, FST, FSTL1, FSTL3, FTCD, FUCA1, FUOM, FURIN, FUS, FUT1, FUT8, FXN, FXYD5, FYB1, FZD10, GABARAP, GABARAPL1, GADD45GIP1, GAL, GALNT10, GALNT2, GALNT3, GALNT5, GALNT7, GAPDH, GART, GAS2, GAS6, GASK1A, GAST, GATD3, GBP1, GBP2, GBP4, GC, GCC1, GCG, GCHFR, GCNT1, GDF15, GDF2, GDNF, GET3, GFAP, GFER, GFRA1, GFRA2, GFRA3, GFRAL, GGACT, GGCT, GGH, GGT1, GGT5, GH2, GHR, GHRL, GIGYF2, GIMAP7, GIMAP8, GIP, GIPC2, GIPC3, GIPR, GIT1, GKN1, GLA, GLB1, GLO1, GLOD4, GLRX, GLRX5, GLT8D2, GLYR1, GM2A, GMFG, GMPR, GMPR2, GNAS, GNE, GNLY, GNPDA1, GNPDA2, GOLGA3, GOLM2, GOPC, GORASP2, GOT1, GP1BA, GP1BB, GP2, GP5, GP6, GPA33, GPC1, GPC5, GPD1, GPHA2, GPI, GPIHBP1, GPNMB, GPR158, GPR15LG, GPR37, GPRC5C, GRAP2, GRHPR, GRIK2, GRK5, GRN, GRP, GRPEL1, GRSF1, GSAP, GSN, GSR, GSTA1, GSTA3, GSTM4, GSTP1, GSTT2B, GTF2IRD1, GTPBP2, GUCA2A, GUCY2C, GUSB, GYS1, GZMA, GZMB, GZMH, H2AP, HADH, HAGH, HAO1, HARS1, HAVCR1, HAVCR2, HBEGF, HBQ1, HBZ, HCLS1, HDAC8, HDDC2, HDGF, HDGFL2, HEBP1, HEG1, HEPACAM2, HEPH, HEXIM1, HGF, HGFAC, HGS, HHEX, HIF1A, HIP1, HIP1R, HJV, HLA-A, HLA-DRA, HLA-E, HMBS, HMCN2, HMGCL, HMOX1, HMOX2, HNMT, HNRNPK, HNRNPUL1, HPCAL1, HPGDS, HPSE, HRC, HRG, HS1BP3, HS3ST3B1, HS6ST1, HS6ST2, HSBP1, HSD11B1, HSD17B14, HSDL2, HSPA1A, HSPA2, HSPB1, HSPB6, HSPG2, HTRA2, HYAL1, HYOU1, ICA1, ICAM1, ICAM2, ICAM3, ICAM4, ICAM5, ICOSLG, IDI2, IDO1, IDS, IDUA, IFI30, IFIT3, IFNAR1, IFNG, IFNGR1, IFNGR2, IFNL1, IFNLR1, IGBP1, IGDCC4, IGF1R, IGF2BP3, IGF2R, IGFBP1, IGFBP2, IGFBP3, IGFBP4, IGFBP6, IGFBP7, IGFBPL1, IGHMBP2, IGSF21, IGSF3, IGSF8, IGSF9, IKZF2, IL10, IL10RA, IL10RB, IL11, IL12B, IL12RB1, IL12RB2, IL13, IL13RA1, IL15, IL15RA, IL16, IL17C, IL17D, IL17F, IL17RA, IL17RB, IL18, IL18BP, IL18R1, IL18RAP, IL19, IL1A, IL1B, IL1R1, IL1R2, IL1RAP, IL1RN, IL20RB, IL22, IL22RA1, IL2RA, IL2RG, IL31, IL31RA, IL32, IL33R, IL34, IL36A, IL36G, IL36R, IL3RA, IL4R, IL5, IL5RA, IL6, IL6R, IL6ST, IL7, IL7R, ILKAP, IMMT, IMPA1, IMPACT, IMPG1, ING1, INHBB, INHBC, INPP1, INPP5D, INPP5J, INPPL1, INSL3, INSL4, INSL5, INSR, IPCEF1, IQGAP2, IRAG2, IRAK1, IRAK4, ISLR2, ISM1, IST1, ITGA11, ITGA2, ITGA5, ITGA6, ITGAL, ITGAM, ITGAV, ITGB1, ITGB1BP2, ITGB2, ITGB5, ITGB6, ITGB7, ITGBL1, ITIH1, ITIH3, ITIH4, ITIH5, ITM2A, ITPA, ITPR1, JAM2, JAM3, JCHAIN, JPT2, KAZALD1, KAZN, KCTD5, KDM3A, KDR, KEL, KHK, KIAA0319, KIAA2013, KIF1C, KIF22, KIFBP, KIR2DL2, KIR2DL3, KIR2DS4, KIR3DL1, KIR3DL2, KIRREL2, KIT, KITLG, KLB, KLF4, KLHL41, KLK1, KLK10, KLK11, KLK12, KLK13, KLK14, KLK15, KLK3, KLK4, KLK6, KLK7, KLK8, KLKB1, KLRB1, KLRD1, KLRF1, KLRK1, KRT18, KRT19, KRT5, KRT8, KYAT1, KYNU, L1CAM, L3HYPDH, LACRT, LACTB2, LAG3, LAIR1, LAIR2, LAMA4, LAMB1, LAMP1, LAMP2, LAMP3, LARP1, LAT, LAT2, LATS1, LAYN, LBP, LBR, LCAT, LCN15, LCN2, LCP1, LDLR, LDLRAP1, LECT2, LEFTY2, LEP, LEPR, LETM1, LGALS1, LGALS3, LGALS3BP, LGALS4, LGALS8, LGALS9, LGMN, LHB, LHPP, LIFR, LILRA2, LILRA3, LILRA5, LILRA6, LILRB1, LILRB2, LILRB4, LILRB5, LIPF, LMNB1, LMNB2, LMOD1, LONP1, LPA, LPCAT2, LPL, LPO, LPP, LRCH4, LRG1, LRIG1, LRIG3, LRP1, LRP11, LRP2BP, LRPAP1, LRRC25, LRRC37A2, LRRC38, LRRC59, LRRFIP1, LRRN1, LRTM2, LSM8, LSP1, LTA, LTA4H, LTB, LTBP2, LTBP3, LTBR, LUZP2, LXN, LY6D, LY75, LY9, LY96, LYN, LYPD3, LYPD8, LYSMD3, LYVE1, LYZL2, LZTFL1, M6PR, MAD1L1, MAGED1, MAMDC2, MAMDC4, MAN1A2, MAN2B2, MANEAL, MANF, MANSC1, MANSC4, MAP1LC3B2, MAP2, MAP2K1, MAP2K6, MAP3K5, MAP4K5, MAPK13, MAPK9, MAPKAPK2, MAPRE3, MARCO, MARS1, MASP1, MATN2, MATN3, MAVS, MAX, MB, MBL2, MCAM, MCEE, MCEMP1, MCFD2, MCTS1, MDGA1, MDH1, MDK, MECR, MED18, MEGF10, MEGF11, MEGF9, MELTF, MEP1A, MEP1B, MEPE, MERTK, MESD, MET, METAP1D, METAP2, MFAP4, MFAP5, MFGE8, MGLL, MGMT, MIA, MICALL2, MIF, MILR1, MINDY1, MINK1, MITD1, MLN, MME, MMP1, MMP10, MMP12, MMP13, MMP15, MMP3, MMP7, MMP8, MMP9, MMUT, MOCS2, MOG, MORF4L2, MPHOSPH8, MPI, MPIG6B, MPO, MRC1, MRI1, MRPL58, MSLN, MSMB, MSR1, MSRA, MST1, MSTN, MTDH, MTHFD2, MTHFSD, MTIF3, MTSS1, MTSS2, MTUS1, MUC13, MUC16, MUC2, MVK, MXRA8, MYBPC1, MYBPC2, MYCBP2, MYDGF, MYH9, MYL11, MYL3, MYL4, MYL6B, MYO9B, MYOC, MYOM2, MYOM3, MZB1, MZT1, NAA10, NAA80, NAAA, NACC1, NADK, NAGA, NAGK, NAGPA, NAMPT, NAP1L4, NAPRT, NARS1, NBL1, NBN, NCAM1, NCAM2, NCAN, NCF2, NCR1, NCR3LG1, NCS1, NDUFB7, NEB, NECAP2, NECTIN1, NECTIN2, NECTIN4, NEDD4L, NEDD9, NEFL, NELL1, NELL2, NENF, NEO1, NEXN, NFASC, NFATC1, NFATC3, NFE2, NFKB1, NFKBIE, NFU1, NFX1, NGF, NGRN, NHERF1, NHERF2, NHLRC3, NID1, NID2, NINJ1, NIT1, NIT2, NME3, NMI, NMNAT1, NMT1, NOMO1, NOS1, NOS2, NOS3, NOTCH1, NOTCH2, NOTCH3, NPC2, NPDC1, NPHS1, NPL, NPPB, NPPC, NPR1, NPTX1, NPTX2, NPTXR, NPY, NRCAM, NRGN, NRP1, NRP2, NSFL1C, NT5C, NT5C1A, NT5C3A, NT5E, NTF3, NTF4, NTRK2, NTRK3, NUB1, NUBP1, NUCB2, NUDC, NUDT16, NUDT2, NUDT5, NUMB, NXPH3, OBP2B, OCLN, ODAM, OGA, OGFR, OGN, OLFM4, OLR1, OMD, OMG, OMP, OPHN1, OPLAH, OPTC, ORM1, OSCAR, OSM, OSMR, OSTN, OTOA, OTUD6B, OTUD7B, OXCT1, OXT, P4HB, PACS2, PADI2, PADI4, PAEP, PAFAH1B3, PAFAH2, PAG1, PAGR1, PAIP2B, PAK4, PALM, PALM2AKAP2, PALM3, PAM, PAMR1, PAPPA, PARD3, PARK7, PARP1, PAXX, PBLD, PBXIP1, PCARE, PCBD1, PCBP2, PCDH1, PCDH12, PCDH17, PCDH7, PCDH9, PCDHB15, PCOLCE, PCSK7, PCSK9, PCYT2, PDAP1, PDCD1, PDCD1LG2, PDCD5, PDCD6, PDE5A, PDGFA, PDGFB, PDGFC, PDGFRA, PDGFRB, PDIA3, PDIA4, PDIA5, PDLIM5, PDLIM7, PDP1, PDZD2, PDZK1, PEAR1, PEBP1, PECAM1, PECR, PENK, PEPD, PER3, PF4, PFKFB2, PGA4, PGD, PGF, PGLYRP1, PGLYRP2, PGLYRP4, PGR, PHACTR2, PHLDB1, PHOSPHO1, PHYKPL, PI16, PI3, PIBF1, PIGR, PIK3AP1, PIK3IP1, PIKFYVE, PILRA, PILRB, PINLYP, PITHD1, PKD1, PKD2, PKLR, PKN3, PLA2G10, PLA2G15, PLA2G1B, PLA2G2A, PLA2G4A, PLA2G7, PLAT, PLAU, PLAUR, PLB1, PLCB1, PLCB2, PLEKHO1, PLG, PLIN1, PLIN3, PLPBP, PLSCR3, PLTP, PLXDC1, PLXDC2, PLXNA4, PLXNB2, PLXNB3, PM20D1, PMM2, PMVK, PNLIP, PNLIPRP1, PNLIPRP2, PNMA1, PNPT1, PODXL, PODXL2, POF1B, POLR2F, POMC, PON1, PON2, PON3, POSTN, PPBP, PPCDC, PPIB, PPIE, PPIF, PPL, PPM1B, PPM1F, PPME1, PPP1CC, PPP1R12A, PPP1R14A, PPP1R14D, PPP1R2, PPP1R9B, PPP2R5A, PPP3R1, PPY, PRAP1, PRCP, PRDX1, PRDX2, PRDX3, PRDX5, PRDX6, PRELP, PRG2, PRG3, PRKAB1, PRKAR1A, PRKAR2A, PRKD2, PRKG1, PRKRA, PRL, PRND, PROC, PROCR, PROK1, PROS1, PRR4, PRRT3, PRSS2, PRSS22, PRSS27, PRSS53, PRSS8, PRTFDC1, PRTG, PRTN3, PRUNE2, PSAP, PSAPL1, PSCA, PSG1, PSIP1, PSMD1, PSMD9, PSME1, PSME2, PSMG3, PSMG4, PSPN, PSRC1, PSTPIP2, PTGDS, PTGES2, PTGR1, PTH, PTH1R, PTK7, PTN, PTP4A3, PTPN1, PTPN6, PTPRB, PTPRC, PTPRF, PTPRH, PTPRK, PTPRM, PTPRN2, PTPRR, PTPRS, PTPRZ1, PTRHD1, PTS, PTX3, PVALB, PVR, PXDNL, PXN, PYDC1, PYY, PZP, QDPR, QPCT, QSOX1, RAB10, RAB11FIP3, RAB27B, RAB2B, RAB39B, RAB44, RAB6A, RABEP1, RABEPK, RABGAP1L, RAD23B, RALB, RALY, RANBP1, RAP1A, RAPGEF2, RARRES1, RARRES2, RASSF2, RBKS, RBM17, RBP1, RBP2, RBP5, RBP7, RBPMS, RBPMS2, RCC1, RCOR1, RECK, REEP4, REG1A, REG1B, REG3A, REG3G, REG4, RELB, RELT, REN, RET, RETN, RFC4, RGCC, RGMA, RGMB, RGS10, RGS8, RHOC, RIDA, RIGI, RILP, RILPL2, RIPK4, RLN2, RNASE1, RNASE10, RNASE3, RNASE4, RNASE6, RNASEH2A, RNASET2, RNF149, RNF4, RNF41, RNF43, RNF5, ROBO1, ROBO2, ROBO4, ROR1, RP2, RPA2, RPE, RPGR, RPL14, RPS10, RRAS, RRM2, RRM2B, RSPO1, RSPO3, RTBDN, RTN4IP1, RTN4R, RUVBL1, RWDD1, S100A11, S100A12, S100A13, S100A14, S100A16, S100A3, S100A4, S100G, S100P, SAA4, SAMD9L, SAT2, SAXO6, SBSN, SCAMP3, SCARA5, SCARB2, SCARF1, SCARF2, SCG2, SCG3, SCGB1A1, SCGB3A1, SCGB3A2, SCGN, SCLY, SCN4B, SCP2, SCPEP1, SCRG1, SCRN1, SCT, SDC1, SDC4, SDCCAG8, SDHB, SDK2, SEC31A, SEL1L, SELE, SELENOP, SELL, SELP, SELPLG, SEMA3F, SEMA3G, SEMA4C, SEMA4D, SEMA6C, SEMA7A, SEPTIN3, SEPTIN8, SEPTIN9, SERPINA1, SERPINA11, SERPINA12, SERPINA3, SERPINA4, SERPINA5, SERPINA6, SERPINA7, SERPINA9, SERPINB1, SERPINB5, SERPINB6, SERPINB8, SERPINB9, SERPINC1, SERPIND1, SERPINE1, SERPINE2, SERPINF1, SERPINF2, SERPING1, SERPINH1, SERPINI1, SERPINI2, SESTD1, SETMAR, SEZ6, SEZ6L, SEZ6L2, SF3B4, SFRP1, SFRP4, SFTPA1, SFTPA2, SFTPD, SGSH, SH2B3, SH2D1A, SH3BP1, SH3GLB2, SHBG, SHD, SHH, SHISA5, SHMT1, SHPK, SIAE, SIGLEC1, SIGLEC10, SIGLEC15, SIGLEC5, SIGLEC6, SIGLEC7, SIGLEC8, SIGLEC9, SIL1, SIRPA, SIRPB1, SIRT1, SIRT2, SIT1, SKAP1, SKAP2, SLA2, SLAMF1, SLAMF6, SLAMF7, SLAMF8, SLC16A1, SLC27A4, SLC39A14, SLC39A5, SLC4A1, SLC51B, SLIT2, SLITRK1, SLITRK2, SLITRK6, SLMAP, SLURP1, SMAD1, SMAD2, SMAD3, SMAD5, SMNDC1, SMOC1, SMOC2, SMPD1, SMPD3, SMPDL3A, SMS, SMTN, SNAP23, SNAP25, SNAP29, SNAPIN, SNCA, SNCG, SNED1, SNRPB2, SNX15, SNX18, SNX2, SNX5, SNX9, SOD1, SOD2, SOD3, SORBS1, SORCS2, SORD, SORT1, SOST, SPAG1, SPARC, SPARCL1, SPART, SPESP1, SPINK1, SPINK2, SPINK4, SPINK5, SPINK6, SPINK8, SPINT1, SPINT2, SPINT3, SPOCK1, SPON1, SPON2, SPP1, SPRED2, SPRING1, SPRR1B, SPRR3, SPRY2, SPTLC1, SRC, SRP14, SRPK2, SRPX, SSB, SSC4D, SSC5D, SSH3, SSNA1, ST13, ST3GAL1, ST6GAL1, ST8SIA1, STAB2, STAMBP, STAT2, STAT5B, STAU1, STC1, STC2, STIP1, STK11, STK24, STK4, STOML2, STX16, STX3, STX4, STX6, STX7, STX8, STXBP1, SUGP1, SUGT1, SULT1A1, SULT2A1, SUMF1, SUMF2, SUOX, SUSD1, SUSD2, SUSD4, SUSD5, SV2A, SWAP70, SYAP1, SYT1, SYTL4, TAB2, TACC3, TACSTD2, TADA3, TAFA5, TAGLN3, TALDO1, TARBP2, TAX1BP1, TBC1D17, TBC1D23, TBC1D5, TBCA, TBCB, TBCC, TBL1X, TCL1A, TCN1, TCN2, TCOF1, TCP11, TCTN3, TDP1, TDRKH, TEF, TEK, TET2, TEX101, TF, TFF1, TFF2, TFF3, TFPI, TFPI2, TFRC, TG, TGFA, TGFB1, TGFB2, TGFBI, TGFBR1, TGFBR2, TGFBR3, TGM2, TGOLN2, THAP12, THBD, THBS2, THBS4, THOP1, THPO, THSD1, THTPA, THY1, TIA1, TIE1, TIGAR, TIGIT, TIMD4, TIMM10, TIMM8A, TIMP1, TIMP2, TIMP3, TIMP4, TINAGL1, TIPE2, TJAP1, TK1, TLR1, TLR3, TLR4, TMCO5A, TMED1, TMED8, TMEM106A, TMEM132A, TMEM25, TMPRSS11B, TMPRSS11D, TMPRSS15, TMPRSS5, TMSB10, TNC, TNF, TNFAIP2, TNFAIP8, TNFRSF10A, TNFRSF10B, TNFRSF10C, TNFRSF11A, TNFRSF11B, TNFRSF12A, TNFRSF13B, TNFRSF13C, TNFRSF14, TNFRSF17, TNFRSF19, TNFRSF1A, TNFRSF1B, TNFRSF21, TNFRSF4, TNFRSF6B, TNFRSF8, TNFRSF9, TNFSF10, TNFSF11, TNFSF12, TNFSF13, TNFSF13B, TNFSF14, TNFSF8, TNIP1, TNN, TNR, TNXB, TOMM20, TOP1, TOP2B, TOR1AIP1, TP53, TP53BP1, TP53I3, TP53INP1, TPBGL, TPD52L2, TPK1, TPMT, TPP1, TPPP3, TPSAB1, TPSD1, TRAF2, TRAF3, TRDMT1, TREH, TREM2, TREML1, TREML2, TRIAP1, TRIM21, TRIM24, TRIM25, TRIM40, TRIM5, TRIM58, TSC1, TSC22D1, TSHB, TSNAX, TSPAN1, TSPAN15, TSPAN7, TSPAN8, TSPYL1, TST, TTF2, TTN, TTR, TWF2, TXK, TXLNA, TXN, TXNDC15, TXNDC5, TXNDC9, TXNL1, TXNRD1, TYMP, TYRO3, TYRP1, UBAC1, UBE2B, UBE2L6, UBE2Z, UBXN1, UFD1, UGDH, ULBP2, UMOD, UNC5D, UNC79, UPB1, UROD, UROS, USO1, USP25, USP28, USP47, USP8, UXS1, VAMP5, VAMP8, VASH1, VASN, VASP, VAT1, VAV3, VCAM1, VCAN, VCPKMT, VEGFA, VEGFB, VEGFC, VEGFD, VGF, VIT, VMO1, VNN1, VNN2, VPS28, VPS37A, VPS4B, VPS53, VSIG10, VSIG10L, VSIG2, VSIG4, VSIR, VSNL1, VSTM1, VSTM2L, VTA1, VTCN1, VTI1A, VWA1, VWC2, VWC2L, VWF, WARS1, WAS, WASF1, WASF3, WASHC3, WASL, WFDC1, WFDC12, WFDC2, WFIKKN1, WFIKKN2, WIF1, WNT9A, WWP2, XCL1, XG, XIAP, XPNPEP2, XRCC4, YAP1, YARS1, YES1, YJU2, YOD1, YTHDF3, YWHAQ, ZBP1, ZBTB16, ZBTB17, ZFYVE19, ZNF830, ZNRD2, ZNRF4, ZP3, ZPR1
